Paper: PMC6732519
Gene lists read by software from the paper's tables and supplementary files (Rummagene). Names were converted to human gene symbols, whatever the organism studied; row order is not kept.

Column: ijn-14-7191.nxml--Formula_code
Caption: was dissolved in 4 mL of either methylene chloride (F1–F7) or ethyl acetate (F8–F13) (**Table 1**)  Characterization of the uncoated PLGA nanoparticlesF1F2F3F4F5F6F7F8F9F10F11F12F13
Genes (10): F11, F12, ATP5PF, F7, F9, F8, F3, F10, F2, F5
